Paper: PMC7820281 (part 1 of 2)
Gene lists read by software from the paper's tables and supplementary files (Rummagene). Names were converted to human gene symbols, whatever the organism studied; row order is not kept.

Column: 41467_2020_20847_MOESM8_ESM.xlsx-data-Unnamed_5
Caption: utility in real genetic studies, we obtained germline de novo missense variants (DNMs) from 264**5**  Supplementary Data 5
Genes (1774): SMC6, CHRNG, PIWIL4, ACTN4, CLCNKB, NT5DC2, SLITRK5, CHST2, PPFIA1, PTPN7, ZNF33A, P4HA2, PTGES, AKIRIN2, GPN1, PACRGL, FAM120B, YIPF5, PFKM, SACS, LMTK2, GIMAP8, NOTCH3, LTBP1, KLK1, SYNE1, DENND2C, BAZ2B, ANKHD1, GPSM1, KIRREL2, APEX1, AREL1, PLD4, PPIP5K2, TBC1D2B, PARP14, TCF7L1, SLX4, PDE6C, FN1, RGS22, ROS1, FMOD, YWHAG, HEPACAM, STIL, DGAT1, HEG1, PLEKHG1, NCAPD2, EPHB1, CHD2, SLC6A7, CCNJL, PTAR1, CACNA1I, AGPAT5, KIF5A, COL7A1, SDC3, PPP1R9A, WDR35, DPH6, HMGCS2, TRPV5, SLCO1B1, AVEN, ASB1, ZFHX3, TATDN2, FAF2, SIN3A, MANBA, RPF1, UEVLD, RRAGC, MTMR6, KIF3C, CPXM1, ABL1, PLXNA1, KCTD6, C4BPB, TRPM1, SRCAP, EBF3, NUP133, ABCG1, MANSC1, GDE1, GCLC, ELOVL1, LSG1, SLFN5, CREBBP, PDZRN4, OR6V1, HEPHL1, DIAPH1, ZBTB21, MIB1, MAP7, RIGI, ABTB3, INSR, KLHL14, RFX3, UBXN6, SYNGAP1, HCN4, PPP2R5D, ZNF451, ZNF644, CACNA1C, ADGRE1, PSMB4, GPR75-ASB3, LRCH4, CEP170B, VPS35, ERCC6, SUSD4, RRP12, MPI, SEC24D, CHGA, CDK13, UBXN2A, FSHB, CRYZL1, BMP15, TLR10, MRGPRX2, SCN11A, IGSF10, ABCA8, UBAP2, NFASC, NRAP, ETHE1, ENPP2, H2AZ2, GOLGA3, KCNMA1, BRSK1, UGGT2, BCL2L14, INTS6, TTC39A, CD320, TANK, BIRC6, OXR1, CD1A, NDST2, B3GNT3, DIS3, HDAC1, ACOT11, SMARCA4, ABCA7, VPS39, SLC4A2, ABCC5, IL33, NFATC2IP, CHD5, TFIP11, OSBP2, SNAPC5, SNAP91, ACP2, YTHDC2, FBXL6, SUGT1, SNX19, ASIC3, RETN, CCDC28B, KLF17, GZMM, C2orf42, TLK1, ITPR3, RUFY3, SLC20A1, ZFP64, DPY19L3, GPRASP1, REST, SLC12A9, LZTR1, TAS2R3, INPP5B, MED12L, LCN10, UCMA, POU3F4, PGBD2, ZNF44, RTF1, HIGD2A, SLC30A5, JSRP1, NTN5, CCDC87, FAM151A, DARS2, MYOCD, CTC1, TRRAP, SLC16A10, CARS2, EIF3G, STAT2, TNRC6A, COL20A1, NUCB2, OTOP3, RBSN, ANKRD17, ZNF419, MAP4K1, USP7, ZNF438, PTGR1, NHSL3, MMRN2, JUP, FOCAD, KLC2, COL5A2, DENND5A, TAOK3, APC2, NR3C2, POLQ, PSPN, ANTXR1, ITSN2, PTCD3, LYSET, LRP11, MRAP, DDR2, STARD4, COP1, ASB15, AGO3, ITGAV, KCNA4, DKK1, CACNA1E, EFCAB6, XPO5, NFYA, ZNF665, G3BP2, XRN2, OR1S1, ANKRD30B, SLC6A5, ZRANB3, DLX4, DCAF11, CUL5, PRR21, CSF2RB, IL7R, KMT2A, NUMB, ZFP69, MYO18B, MAPK8IP1, TUBGCP2, RUFY1, PITX1, IQUB, AQR, ERMARD, XIRP2, SLC34A1, ST14, UBE3C, CST9, RYR3, TMEM39B, MTMR9, A2ML1, MYO1G, CCT4, LETM1, ZNF596, ARFGAP2, RIC8B, NCOR2, OR11L1, GRK4, REV3L, SACK1G, TRIM37, GNB5, MAGEA8, ECD, TBC1D22B, NTRK2, FRMD3, SPMIP8, BRPF3, UTP20, PPARGC1B, ZAP70, HTR1D, ZNF335, OR2T1, PPRC1, ABL2, TNKS, DMAP1, MINK1, TASOR2, ATP1A1, EXT2, HIRA, SSRP1, HERC1, NT5C2, BTBD2, IL33R, BAIAP2L1, ADSS1, KCND3, LONP1, IGSF5, BLTP1, C3, DNAJB9, TXNRD1, ADAM2, TECTA, PRPF18, CSNK1E, PGM2, MED21, LGALS3BP, TRAF7, TOPORS, POU4F3, SPTBN1, SLC5A8, POLR1C, TLK2, PSD4, TRAPPC9, TBCK, GRIK1, WDR27, CHRM3, ZNF799, NLRP5, MS4A6A, LRRC18, KDM5B, EMC3, HAVCR1, TBC1D28, RNF6, NFXL1, STK36, FABP4, PAK6, KAT2A, RTN4RL1, PLAT, MIA3, CDH13, TRAK2, SPEG, MLH1, SLC26A5, GORAB, MNS1, SLC1A4, PAPOLA, SCRN2, MVK, SETX, CES2, PLCH1, FAP, TCTN2, PLXNB2, CLASP1, CPS1, RNMT, SLC25A29, MED23, STAG3, SPG11, GSK3B, NUDCD1, MYORG, MUC6, WRNIP1, ZNF546, GNPTAB, SF3B2, ABTB1, DDX50, CYP2A13, ADPRHL1, OR51I2, CERT1, SEMA5A, AHNAK, ZHX3, ITSN1, ATAD1, SLC5A5, ZNF77, MECOM, THRAP3, PPM1B, PHF19, DNAH9, NUB1, BCHE, PCDHA5, POGLUT1, AP1S2, SLC22A11, TRAPPC11, GPLD1, MYH10, A2M, MACC1, ARHGEF4, ACHE, NLRX1, ISY1-RAB43, FEZF2, ATP1A3, SLC17A3, PAOX, LNP1, RICTOR, GCM2, N4BP1, MICOS13, L1TD1, ADPRM, RGS12, DAP3, IKZF1, PDK2, LRPPRC, ZDHHC22, NISCH, TSR2, FAM177B, SACK1C, PAPSS2, MAPK8IP3, CLP1, SNTG1, HNRNPUL1, ARID2, EIF2B5, TBL1XR1, CLNK, MCF2L2, TRIM46, GAL3ST1, ZNF638, KLHL6, SMG7, CAMK2A, SNAP29, NLGN3, ZNF454, RIC8A, PAPOLG, DENND5B, KLHL12, ADAMTS7, VWA8, EIF4A1, DXO, SERINC2, HERC2, HEY1, EGFL6, USP46, TRPM2, EME2, ATAD3B, TM9SF4, UBR5, ELAPOR1, EPHX2, ST3GAL3, STK31, PKHD1, DSG2, TEX15, DNMBP, MAP2K7, DLC1, ZKSCAN5, ZYX, LNX1, PARN, ADAMTSL4, CHMP2A, ICE1, PAEP, GSAP, DEPDC7, ANKRD23, AKAP9, RNPEPL1, TIMELESS, TBX4, EPB42, CCDC126, DDX20, ATP2A1, SMPD4, NUDT16, TBC1D8B, GABRB3, UNC5D, TEKT1, CRTC3, STXBP5, PRDM9, ZDHHC2, SRBD1, SLC29A1, BLK, NDUFB2, MCFD2, CA3, NF1, SEC14L1, ABCF1, IFT172, SOX6, SNAPC3, DNASE1, DNAJB5, HID1, TMEM41A, MRTFA, CPZ, LRFN5, NDRG4, METTL14, ZNF648, NFIL3, PTEN, MYO1C, BICRAL, CAT, FBXO10, ZSWIM1, PAFAH1B2, PRDM7, SETD5, RNASE11, DENND4A, SBF2, MRFAP1, RRP8, UBE4A, NDNF, TEX10, KLHL28, PHRF1, ZNHIT6, CRY2, IRF2BPL, CD59, ATP11C, GLUD1, ARHGEF11, CACNA1S, DACT1, SKA3, DNAAF1, ZFYVE26, ACACB, MROH7, MYLK3, CHMP1A, GRK3, SON, DIP2B, CISH, CD79A, EXOC5, RNF151, TOP1MT, TSLIG3B, H2AC8, SF3B1, HPF1, RBM12, ARHGAP21, PRSS21, IL20RB, SCN1A, ROBO4, ABCG2, MLPH, ASZ1, ZBED8, ADCY5, KIF24, CNGB1, MDN1, AHI1, ZNF777, TENT2, MEF2C, TGM1, MKS1, SRD5A3, EID1, PANK2, GLOD4, KCTD19, GRIK4, RGN, SMPD1, LAMC3, CAD, CASK, MCCC2, BAZ1B, CUL9, WASHC3, CSTA, CHRNB1, FAM222A, CSTF3, SIK1, RAI1, SDK1, LAMB1, PUS7, LIMCH1, TRPM6, TEFM, GGT7, OR6C3, SIN3B, PTPN11, FBLIM1, SLC23A1, UNC45B, CDCA7L, MEIS3, SCUBE2, ABCB9, MSH3, CHML, PRUNE2, UNC13A, SUPT16H, RBM48, SMARCA5, ZNF382, KBTBD4, GUCY1A1, TCHH, LAMP3, PITPNM3, ASPHD2, ZNF253, NKIRAS2, DPY19L2, ZNF774, VPS13A, KNL1, ADAMTSL1, MMRN1, SLC16A5, ME1, PLEKHA1, PBX4, ZSWIM2, TENM2, APOA5, TROAP, NSUN7, KCTD20, LTK, FICD, AGGF1, PROS1, ATP8B2, RNF139, CCDC27, STAT1, SMYD1, HECTD4, PDZD2, TDRD10, TULP4, NOL10, MYB, EFNA2, DNAH2, DCLK1, HOXB7, TRIP11, PXDNL, CNOT6, AMPD2, KDM1A, TRIO, CEP135, PSEN1, OR5AC2, MTCL1, MINDY2, EGFR, GNAS, SPICE1, SMG6, GNL3, DOCK5, SLC39A5, ZAN, PGAP6, EPHA1, ZKSCAN4, FLRT3, MICAL2, NECAB3, PRDM15, H2BC11, CCIN, ARHGAP45, C2CD3, FBXW9, UPF3A, WDR75, ASXL1, FRY, NTNG1, LAMA4, MTR, ANK2, GATA4, TBC1D31, GPR146, PLA2G7, MYCBP2, DISC1, AADACL2, ZNF407, CEP350, ZC3H11A, DST, CYP26B1, LEF1, ZBTB49, RGMA, DNAJB6, CT47B1, CFAP91, GEMIN2, NACA, CCDC14, AFG2A, GOLGA4, ALDH1L1, HRH2, OR5B21, MOGS, ARX, OSBPL9, KYAT3, NLRP7, MCTP2, ATOSB, ERICH3, GLMN, INIP, PLCG2, CNGA3, TTC21A, CPA1, CPT1C, EXT1, APOB, ZNF366, STXBP1, GABRG2, MTF2, DPYSL2, AGT, MCOLN3, SNRNP200, MOCOS, SYT1, MYNN, CIMIP2C, ZNF76, MBNL1, GLI4, LCE1B, PLOD2, ZNF462, TMEM214, UTP14C, RIN2, GCOM1, SV2A, VPS54, ABI2, CD151, TMED7-TICAM2, CYP17A1, TBCB, ITGAL, DIDO1, KMT2D, ZNF559, DEAF1, CIC, SLC35H1, OR2K2, PIWIL3, CHD4, CBL, EMILIN1, SIGLEC1, QTRT2, PDIA6, PCNT, COLEC12, EEF1A2, CAP2, MXD4, ACTB, LRPAP1, HECW2, ANGPT2, ZNF213, PHIP, KDM2A, PRDM4, VARS1, EFR3A, ARHGEF16, EYA1, NDUFA13, ZNF99, PPM1A, SNX5, UBN2, VPS25, RFX8, PEAR1, HSPB2, MDC1, ZNF862, MRPL50, CDH5, KRTAP1-1, HDLBP, KPNA1, ARID1B, HACD1, NCOA1, NSUN6, DDX23, TPK1, ADD3, PERP, TRIM6, ZBTB40, RANBP17, CLCA2, ELAVL3, RASAL3, SP3, BRCA2, HELQ, AP3D1, ZNF219, RHPN2, G6PC2, KCNJ15, AGO1, SWAP70, DNAH1, EP400, SOHLH2, MRRF, RHNO1, CASP2, ZXDC, MR1, ACRBP, CPAMD8, VEZF1, LRRCC1, OTOGL, PTPRB, ABCC4, AP4E1, COL27A1, MAPK3, GRIN2B, SNCAIP, SPINDOC, SLC26A7, ACP7, PPP2R1B, SH3PXD2A, FBXO11, DLG2, TEKT3, RPL14, DYTN, CPA3, OR4E2, ZNF778, OR6Q1, ITK, MEF2D, ICA1, LAMA1, KDM4B, SOHLH1, TRAPPC10, PDIK1L, MYO1E, TRIP12, BPNT1, SMARCC1, CABIN1, PLOD3, GALNT3, CRHR1, PRAME, RETREG2, RC3H1, KIAA1958, LRRC19, CREBL2, TH, RERE, MAP3K10, MAST3, AADAC, NOP14, NOTCH1, CCDC68, MEGF11, CDON, CMAS, DCUN1D3, ALPK3, JMJD1C, SLC35E1, RYR2, OXA1L, DCAF4L2, MMP8, CROCC, MEGF8, KRT25, SESN2, CYP4Z1, CYP27B1, PELI1, GORASP2, TPR, CCHCR1, IL15RA, GLI3, SV2B, GUCA2A, HDAC9, HMBS, GRID2, KRTAP10-5, PYHIN1, IKBIP, HSD17B2, ZNF250, GSKIP, CHRM1, CHSY1, PABPC1, TMPRSS11D, MCM4, NIBAN2, PRAMEF12, SPON2, GBP6, BCORL1, ONECUT1, TMPRSS6, GMPPB, FERMT1, WDFY3, PNPLA7, ANXA1, GBP7, CNKSR3, CCDC158, GSG1, CPA4, HADHB, ITGB3, RFC5, ZDHHC7, TWF1, FASTKD3, U2SURP, KANSL2, MAN2B1, KRT82, DNAH5, BAP1, MYO5A, AKNA, MED24, MAP1B, IFIH1, ITIH3, POLA2, ANTXR2, UBR2, KLHL25, DNAJC13, TEX2, KCNT2, STAU2, SLC6A4, SLC22A6, FLNB, CAPN12, NRXN1, CCDC40, DENND4C, CDH24, PRKDC, PWWP2A, ACE, ZNF441, SRSF6, OR2B11, RELN, IL20RA, ZNF786, FBXO43, FBXW11, BCCIP, EXPH5, CHD3, KMT2C, CEP192, EXTL1, TANC2, ASPSCR1, SCN4A, LRFN2, CARMIL2, LRRFIP1, TAF9, FTSJ3, PLEKHA4, HTATIP2, USP9X, ATP2B2, DMRT2, SLC35B2, IQCE, ST7L, LAMB2, RFPL1, DBR1, LRRC31, PLXNB1, ASB16, TPP2, SPAG17, ICA1L, SKIL, CNTNAP4, SEC23A, SLC12A4, CYP3A7, ABI3BP, HLA-E, ADGRL1, NOS3, HADHA, TUT1, CACHD1, OGDH, BLTP3A, SMARCAL1, RRH, AP2S1, ADGRB3, MBD4, CDHR2, TGM3, VNN1, TIAL1, SEC24A, CELSR1, SPEN, LCA5, TTC14, ACKR2, MMP16, TMEM178A, ACAD10, MED4, SP110, IFNA4, TMEM62, MYT1L, TET1, NDRG3, RASAL1, MMS22L, GPCPD1, TUBA1A, PTBP2, ARHGEF10, PCTP, CHRND, GFM2, UIMC1, APOBR, CLCN7, PPL, NUAK1, CEP295, ZNF681, ZNF576, THBS3, RIN3, MAPK13, PUS3, ZFPM2, SLC2A9, NCAN, MYH3, SGIP1, RUSC2, SHPRH, CTCF, RTCA, TTF2, UBR4, CLCN3, KRT16, PEX5L, RSF1, OR10Z1, LRRC40, NRSN2, MMP3, OR52E8, CIBAR2, SEMA3F, PBX1, XYLT2, ZBTB38, TUBG1, CHD7, KRT75, TFEB, PRKCG, ADAM18, MADD, KCNH7, ITGA8, TAF6, MST1R, DLX3, AGAP2, DICER1, MFN1, PGCKA1, OBSCN, KAT6B, CIMIP6, ASB14, FAT1, PRKAR1B, TCOF1, PSMD8, FBH1, MYO1D, FBXL16, GTF3C1, ZFYVE9, GNB2, NSD1, CNOT4, CDK18, SH3YL1, UVSSA, NEK2, POGLUT2, ETV1, NXPE4, CA5A, ATP10B, DCDC2B, CRB2, WDR81, CEBPG, ZNF460, BEST3, RPGRIP1L, KRT80, GLRA2, OR1D2, GNAI1, TIFA, POLD1, GON4L, RUVBL1, SETBP1, C20orf96, AFAP1, SLC6A13, PM20D1, MED25, SECTM1, GLYCTK, ZSCAN4, EGLN2, DYNC1LI2, SEMA4G, UBXN10, SASH1, ANKK1, RAB11FIP2, LRP2, UBE3A, TRAK1, TSNARE1, PRAMEF1, GPR139, ERP44, PC, XIRP1, TMPRSS15, SEC14L5, ZNF106, UNC80, DAG1, PLAC8L1, TREH, NMT2, GPRIN3, SLC35C1, TTLL2, CEP128, ATP8B1, TMF1, GAPVD1, CR1L, DNAH10, FAM81B, TET2, CPPED1, CARS1, CUL7, PLCD4, ABCA12, ZNF527, OBSL1, CYP4F12, EVC2, DLEC1, DMBX1, PRR23A, EML5, ERN2, PDCD11, DYNC1I1, THSD4, PCDH15, HPCA, NEK10, CSAD, ESS2, WDR4, TNS2, SMCHD1, GYPE, POGZ, TMEM94, GDI1, TTF1, PDIA4, ACTRT3, CABP7, PLCXD1, RMDN3, ATP1A4, GRM6, IDO2, PIK3C2A, MRPS5, DZIP3, RPL21, FLII, SLC22A23, FLVCR1, LLGL2, ZNF766, NPFFR2, KANSL1, KRTAP1-3, LRRK1, P2RX1, CCDC183, EDIL3, USP21, SCN3A, RFX2, ITGA2B, IKBKB, TIPIN, CPSF2, PLD5, ADGRV1, CENATAC, LAMB3, EIF2AK3, SPTBN2, RUSC1, DHX15, DYSF, CDC7, KRT34, KIFC3, MAP2K6, CYP4F3, DENR, PXDN, PYGL, VAV3, ALDH5A1, RNF216, ZNF318, MARK2, RTP2, APBA1, SESN1, USP45, DMTN, STRIP2, ZNF555, ATP10A, ATAD5, CRYBA2, ITGB7, SPTB, HPS6, TRIM23, DUOX1, AGO4, MAST2, SLC9C1, ANGPTL4, ATP4A, EPN2, MARF1, FRYL, RANBP2, RAN, NIPAL2, KIF13B, DNMT3A, WDHD1, MAP3K20, GRIK5, PRCP, ZNF445, FMC1-LUC7L2, SEC16B, DMXL1, PDE1B, SEMG2, IQGAP3, CTNNB1, TSSK2, DRC2, DNAH7, SAXO6, SH2D3C, UBQLN3, SCYL1, GADD45B, DPYSL5, ITPR1, TRMO, PTPRG, NID2, GPS1, FGD3, GNPTG, TTLL5, USP24, SLC9C2, INTS7, UGGT1, CEP162, AMBRA1, OPRK1, GPN3, NAXD, CCDC88C, CCDC90B, FNBP1L, DNHD1, METTL16, MASP1, TPST1, DCAF5, RYR1, MAP4, GJA10, USP30, EMC4, PPP1R3A, EHD2, DIS3L2, PUM1, CHD1, DOCK1, HSPA4, DNTT, PSME4, SEPTIN10, PLG, LAMB4, KMT5B, TLE4, PKD2L1, PLEKHA8, ATF2, ARHGAP5, FCAR, SDHA, SPAG9, PTPRF, SSC5D, APEX2, TKTL2, TACO1, OR5M9, TDP1, MMAB, ASL, TCERG1L, ABCA1, EPRS1, USH2A, SMAD2, CDK19, L3MBTL1, RDH8, ZNF813, CARD10, CXXC5, ALS2, GALNT18, SETD2, MTMR2, EIF4G1, ZNF420, RAPGEF2, MSH5, CNTN6, HACE1, DENND6A, LIX1, S100A1, RAPGEF4, TXNDC16, SLC67A1, PBRM1, LYSMD1, RNF167, ABCC12, ARMC3, SLC4A5, FBN3, ZNF804A, MYO5C, BRAF, PDS5A, DMXL2, CD163L1, ITGA7, ECHDC3, PCDHA11, ANO6, WDR55, PDCL, GABRB2, MKI67, IRS1, NUTM1, MYO9B, AGK, WNT9B, TRAPPC14, WDR26, N4BP2, ERI1, PRKCA, SIPA1, WDR37, DAB2, SLC24A1, PRPF6, RHOT2, ZFR2, LVRN, CGNL1, SPTAN1, CASP1, AKR1C2, VWCE, ZNF568, TUBGCP4, ANO3, SLC4A11, RAD51D, SLC5A1, ARHGEF10L, TRPV4, MSH2, TRDMT1, PSMC4, EBAG9, CNN1, PCYOX1, RORB, INCENP, TBX18, DUOX2, KIAA0586, TRPM7, EXOC2, MCAM, TPBG, SLC4A4, ZNF404, SPATA32, ZSCAN30, STXBP3, KDM2B, CRB1, KAZN, ALDH18A1, CCM2, SLC25A43, EXD2, HNRNPF, GPC5, NLGN2, SZT2, OAF, GNB4, SDK2, CLCA4, ATIC, DMPK, CACNA2D1, SLC17A1, NLRC4, BEND3, NMD3, SELENOI, PTGFRN, TLR4, KDM6B, DUS1L, TOP3B, ZBTB41, UQCRC2, ANKRD13B, ALDH3A1, ECE2, NAA40, PDCD1, NLRP3, HELZ2, SUPT3H, DNAJC27, AGMO, GABRA1, MTERF4, OR5M8, EDRF1, POU6F1, KDR, MMP21, AASS, ELP1, PDLIM1, ARPC4-TTLL3, ACER2, CACNA1D, CYB5B, RUFY2, RSPH4A, ABCA13, MARK3, DYNAP, TRMT44, PKHD1L1, PRKD1, PRPSAP2, IL27RA, ZNF804B, FBXO30, RBBP5, SLC39A12, PDGFD, ERBIN, TBC1D25, GNPDA2, ADA2, GLCCI1, KCNH8, IFNLR1, CYP3A43, GNRHR, CHD9, SLC16A9, ST7, IQCC, TAS2R10, CCT6B, PMS1, PTPRZ1, ANKEF1, COL23A1, RARA, NBEA, AMY2B, RAD9B, FGGY, CLASP2, MAJIN, TMEM52, APH1A, SCNN1G, GIT2, NUMA1, TMPRSS2, STRN3, NDUFA12, PPP6R2, MAP2K5, SCG2, CIT, FAT4, EIF3B, KIF18A, SGSM3, PDSS2, MDM2, JCAD, CHD8, STAT5A, ZNF860, NT5C3A, RANBP3L, FYCO1, MYH9, KLHL4, PEPD, PRG4, DUSP11, PPAN-P2RY11, HCN2, DEPTOR, MPO, ZNF839, ASIC5, KRT81, ORC4, ZDBF2, NR4A2, AOC3, DHX9, NYNRIN, FREM2, BRPF1, LRRC14, NLRP1, TSPAN4, NEB, MBD2, CATSPERG, RCOR2, CCDC6, PLXDC1, SOAT1, SNRK, DOHH, COL26A1, AKR1D1, TFAP4, ADCY3, MAP2K1, FAM161B, SAMSN1, CBLL1, SLC12A3, APAF1, MYO7B, GRN, ACTR6, ZNF493, CAPN10, KRTAP9-3, FAT2, MYSM1, SEC16A, ACSM5, GPBP1, FAM47B, NAA15, RALGAPA1, SCARB2, CDC42BPA, TNPO3, DYNC1H1, CCNB1, SLC6A1, ABCB6, PTGES3L-AARSD1, ZNF831, B9D1, RPL35, DENND10, VIL1, GALNT17, PTK7, ASAP2, INTS10, AP1G1, HSPE1-MOB4, RNF123, SLC22A24, WHR1, ADGRG4, DLGAP2, ARHGEF2, TIMCC

Column: 41467_2020_20847_MOESM9_ESM.xlsx-data-Unnamed_5
Caption: utility in real genetic studies, we obtained germline de novo missense variants (DNMs) from 2**6**  Supplementary Data 6
Genes (791): ZMYM6, OR2F2, ADH6, ALK, PEX1, MIB2, PTPRN2, ALPK1, PSEN2, SLC24A1, HPSE, FAM133B, EXOC2, SLC12A4, UBA6, SETD5, STK10, LRRC75B, GPR82, PKP4, NBEA, CNTRL, CWF19L2, TMEM87B, SORL1, QTRT1, VCL, ZNF780A, GAPVD1, SOAT1, SGTB, ADSL, RALGAPA2, SLC27A5, APOA2, TRIM17, ANKRD34B, LRRC10, XPO6, VWF, SPATA20, SHPRH, RERE, SLC13A2, ZNF830, OR6C6, WWP1, ICAM2, VSX2, NOS1, RIMBP2, ZMYND10, FSAF1, ENTREP1, FGFR3, ALKBH3, PSME3IP1, EDEM2, PTOV1, OR6C2, PLEKHA7, ADD3, CHD6, NOBOX, CFAP57, ESYT2, GK5, PPP4R4, NME6, DCST2, NSUN6, SNX25, PLCH1, TTLL9, MIS18BP1, ITSN2, LBP, NTRK2, ALOX12, FGD5, UBR2, MRPS27, RECQL5, MAPK9, MYO1C, SLC38A7, SHMT2, GMPR2, KCNH1, PRSS23, LRP6, GART, KLF15, TBX21, SETD7, RIT2, KRABD2, RANBP9, ESPNL, TSEN34, MAPK8, ADGRL4, OR1F1, ITPRID1, KRT38, DHCR7, ACSL3, CFAP43, CD200R1, USP47, AAMP, ZNF644, ATP5F1B, KLC2, ZNF780B, SYNE2, CDC123, HEMGN, IPO4, ZNF44, SCN1A, TNFRSF19, NUP210, GLIS1, GNPAT, GRM4, VCP, CDH3, BIVM, MADCAM1, LMTK2, PPP2R1B, PFKM, STEAP3, OTOP1, MOB3C, FRYL, DNAH5, TBL3, PAQR3, CNTN5, RAB3GAP2, ROBO3, NUP155, MBD5, GPHA2, ZNF20, TSPOAP1, KIAA0753, DCLRE1C, BTNL9, CHST2, PCYOX1, CXADR, XPO1, UGT2B4, TRIM37, RTN4RL1, VPS13B, NF1, CDCA7L, LUZP4, PBXIP1, NCOR2, IFT172, HMGCR, TNNC1, HABP2, DOCK10, SULT1A2, VAC14, CABP5, PIK3C2A, ATG14, PTPRU, ERCC5, EIF3H, ADAM23, GASK1B, DIP2C, FER1L6, VSIG8, PLA2G12B, ZNF692, LPCAT3, SLAMF6, SDK1, CPA4, GPRC6A, PCCB, P2RX2, SLC2A1, ITPRIPL1, TPRKB, LMBRD1, ARHGAP12, EDC3, ENDOV, SMC4, GNL3, CELSR1, SLC7A7, ZNF286A, ROBO4, ARMH3, BSN, EQTN, DNMBP, CCR9, DGKG, NAP1L4, PHF8, PTCD3, TBCK, ZNF77, LPA, DTYMK, SRCAP, GLP1R, FLII, NDC80, VPS16, OR5D13, DOP1B, LGR5, ACOX3, ZBTB34, PARP12, SSX5, ZNF627, EDNRB, PRC1, CADPS, POLI, PDZD2, MYCBPAP, ZNF623, TGM7, OR2M2, CCDC39, PIDD1, PNPLA6, ARFGEF3, LDLR, NELFB, BAZ2B, GNL2, ARMC1, INPP5K, ZNF492, ZFR2, DCLRE1B, PCSK7, NR1I2, SRPX, COBLL1, PHC3, TLL1, MADD, SIN3A, CYP4F12, ZNF138, ACSM6, RPS6KL1, THAP9, SCP2, SIK1, OR6V1, MDP1, ZNF560, POGZ, MYO1H, SMCR8, TTC27, SIGLEC9, KDM5B, CBLN3, MTNR1B, LGALS8, WFIKKN2, SEMA3E, AFDN, RAB30, MAP1B, CCDC112, ZNF345, ELFN2, PREX2, WWC2, NECAB3, TMEM174, DAB1, SELENON, SASH1, GPAT2, NUDT16L1, IL6R, SUPT16H, CYP27C1, IPMK, LAMA2, WDR19, C3orf52, FAH, COPG1, PLEKHG4B, NLN, TMPRSS15, CCDC8, DDB1, ANO9, TXNDC16, PCDH20, UGT2A3, TOGARAM2, NAALAD2, SEMA3F, TACC2, OR1J2, ZNF600, RIPOR2, GH2, IL16, GLIS3, TRIM9, RILPL2, NEXMIF, OR1A2, RNH1, ACTL7B, TPH1, FOXK2, N4BP1, HIP1R, SLC52A2, ZNF235, MBNL1, CFAP52, UPP2, SCCPDH, HEATR5B, PITRM1, CCSER2, COL12A1, CPO, LZTR1, ENPP5, ABCC11, MYBL2, SPINDOC, GCNT2, HELZ2, PRCP, CPED1, CORO2A, NELL1, GALNT17, KIF21A, SP140, TNPO3, ENAM, CPM, ECM1, ZNF185, CNGA1, IGF2R, ABCA13, SRM, C14orf93, NCAPH, TRO, MBD3, TBC1D1, NDUFA8, RHBDF2, RFX3, CFTR, CFAP44, EPG5, POGK, GRK6, RETREG3, PTCH1, GGN, ESF1, GTF3C3, SLFN12, PNKP, TMEM11, TPCN1, CATSPERD, LCOR, SNAP91, ADCY8, APMAP, C11orf42, RBM14, PIK3CG, PBX2, ZNF786, IGSF1, ABHD5, MOV10, ABCB11, PRSS38, CD248, LRRK1, DNAH7, ZNF155, PTPRJ, SRRM5, TENM2, CNTN6, CCT6A, CYTIP, HAPSTR1, CAPN1, CCDC15, ADPGK, PMEL, CCNT2, SNRNP200, ARPC1B, SEPTIN9, CST11, PRKCB, CD19, DHPS, LTF, MRS2, KMT2D, NDUFV3, DCX, SCAPER, HIVEP2, DIP2B, THBS4, NCKAP1L, FNDC1, ZDHHC16, TRPS1, APOL4, NLRP7, PHKA2, UNC5B, NUP93, PASK, SHCBP1, RHOBTB2, ZFYVE26, GZMA, PUSL1, LAMA4, AGTPBP1, KRTAP9-8, MLF2, SPTY2D1, CHL1, CDH16, SPTBN2, TAAR8, SEMA5B, ABCA4, UTP25, CDC7, PLXND1, CUBN, SLC23A3, NEFH, KANSL1L, SERPINC1, PTPRF, RPE65, ZW10, MAP6D1, SF3B3, IAH1, PTGER3, SCOC, EPN2, XIRP2, CHD3, TMEM87A, OR2B11, TRAM1L1, USP7, PLCXD1, MED13L, G3BP1, HIVEP1, PSG5, ZNF423, GLRX3, PRORP, SRRM1, OR8S1, ITIH1, SEC24A, LRRTM3, LNX2, JAKMIP1, STX3, PPP2R5A, MMP15, SCN5A, IRAK2, ALG6, MED12L, ZNF442, NCKAP5, NPNT, NOM1, NSD1, R3HDM1, SLC17A6, BYSL, NT5E, ZBTB39, PPARD, GIMAP8, PDCD11, CSRNP2, SPRED1, TRIP4, ERGIC3, PTGES2, SLC24A3, TMC5, OR10Q1, NXPE2, VAV2, RHEBL1, TMX1, SREBF2, OR2B6, SLC4A10, MKNK2, ANO10, FAT4, ZSWIM4, FIP1L1, CPLANE1, CRKL, PRPS2, PRR16, AGO2, COL11A1, LUC7L, RAMP3, CAMK4, BRD8, RFX4, NMBR, SBSN, HK2, ATOSA, HNRNPLL, UGP2, TMEM258, GPR119, CSDE1, HEG1, OLFM3, PLXNA4, SPAST, GOLGB1, CNTN1, PIAS4, GNA14, RPTN, HYCC1, ABTB2, SLC9A5, RASA2, SLITRK2, RMND1, SPTLC2, LRP2, PCSK4, TGM3, TENM4, SET, ARHGEF10L, SLC25A26, FCN2, SHC2, ASXL1, SELENBP1, GDF9, MTF1, ATXN2, BTNL8, CLPX, ZNF461, CYP4A22, SYT4, ZHX2, VPS35L, FBXL12, FKBP6, ADGRB3, DNAH2, SERPINB4, MROH2B, GLCCI1, SLC25A6, STK24, RSU1, ZNF648, ARHGAP4, MYPN, GLYAT, SLC7A2, JMJD1C, KDM5C, PENK, LAMA1, NLRP2, ADGRG4, CLUH, OR6M1, ZNF320, AGBL5, POC5, PAPOLA, TTLL1, CSF2RB, PHLDB3, ITGB3, STAM, KIAA0319L, FBN1, ACTN1, RTCB, TTC7A, NDUFAF6, PRKX, MUSK, RIC8A, IGFLR1, LATS1, MACC1, ARL6IP4, NAA38, PRELP, CCDC191, NPHP4, ADGRE1, COQ8B, MCEMP1, UBE4A, CTXN3, WDR25, RGS5, SLC5A9, USP49, EIF4G1, GPR171, SPATS1, SUDS3, BIRC6, CACNA1E, CNOT4, ASAP3, GRIK1, C11orf87, FPR3, RAPSN, STRN, YIF1A, CLHC1, SPOCK3, RAPGEF6, PGM3, ANO6, MYH7B, TTC12, KRT82, SNED1, ZDBF2, IGSF9B, TAF2, HIPK1, KIF14, RGS7, KIF6, HMGCS2, PRPF8, SERAC1, PNPLA8, ATF4, FASTKD5, SPRR3, UTP20, IFNA4, SLC16A13, ANPEP, RELN, GFPT2, OGT, MAP2, PAFAH2, SLC26A7, TLE3, MUC6, DGAT2L6, TRIP11, HDAC7, GRM8, SPICE1, DRD1, MRPL54, CX3CR1, SLC5A3, USP54, DDC, COL6A3, DDX25, NAA40, MYO1B, MYOM2, FLNB, MAML3, DYNC2H1, CERS4, ZBTB40, WSCD1, SLC43A1, TXLNG, VPS53, HHIPL2, PDXDC1, ARHGAP26, LRP5, PRKAR1B, ZNF319, CFAP65, RALGAPB, TMEM170B, PDCD4, MBTD1, ZBBX, ABL1, CRIP3, EPB41L3, GRIN1, MAN2A1, MOV10L1, MEPCE, SPAG5, CAPRIN2, LDB3, A2M, CAMK2B, EPHA7, RBM26, BAMBI, VWA8, INPP4B, HPS6, ABCA12, TRIM5, ZCCHC24, RALGAPA1, SYNPR, MYH6, SLC4A8, LIG3, LARP4B, OR13F1, SLC30A6, PGC, KDM4A, TMEM39B, ARMC12, ABCA3, NOP2, CYTH4, ASNSD1, ZNF526, RNF141, SESN3, NCAPD3, LAMC2, SYNE1, EPHB1, RINL, SLC17A9, ENOX2, MTFR1, TDRD5
